Paper: PMC7504878
Source: Rummagene, which extracts columns of genes from supplementary tables. Genes are given as human symbols even where the study used another organism, and not in the table's order.

Column: fcell-08-00819.nxml--Gene
Caption: ACTB, PINK1, PRKN, DNM1L, LC3B-II, BECN1, SQSTM1, TLR9, MyD88, and NF-κB/p65 are shown in **Table 1**  Primer sequences used to detect target mRNAsPINK1PRKNDNM1LLC3BBECN1SQSTM1TLR9MyD88NF-κBACTB
Genes (8): ACTB, BECN1, DNM1L, MAP1LC3B, PINK1, PRKN, SQSTM1, TLR9
